Paper: PMC11496810
Gene lists read by software from the paper's tables and supplementary files (Rummagene). Names were converted to human gene symbols, whatever the organism studied; row order is not kept.

Column: 41598_2024_76666_MOESM1_ESM.docx-1-hgnc
Genes (38): ACSS3, ADGRB2, AHCY, AKAP6, AUTS2, BTRC, CCNE1, CCT3, CRTAC1, CTBP2, DRD2, FHL2, FTO, IGF2BP1, ILRUN, KLHL32, MAML3, MAP3K19, MAST3, MLLT10, MSL2, MST1R, MTCH2, NAPA, NRXN3, NYAP2, PABPC4, RMC1, RTN4RL1, SDCCAG8, SH2B1, SLBP, SLC39A8, TCF4, UBE2O, UHRF1, WDR25, ZFP57
